Source: Rummagene, which extracts columns of genes from supplementary tables. Genes are given as human symbols even where the study used another organism, and not in the table's order.

Genes (93): AARS1, AGGF1, AUH, BCCIP, BUD13, CDC40, CPSF6, CSTF2, CSTF2T, DDX24, DDX3X, DDX55, DDX59, DDX6, DHX30, DKC1, EFTUD2, EIF3D, EIF4G2, FAM120A, FASTKD2, FASTKD4, FMR1, FTO, FUBP3, FXR1, FXR2, GPKOW, GRSF1, GRWD1, GTF2F1, HLTF, HNRNPA1, HNRNPC, HNRNPK, HNRNPM, HNRNPU, HNRNPUL1, IGF2BP1, IGF2BP2, ILF3, KHDRBS1, KHSRP, LARP4, LARP7, LIN28B, LSM11, METAP2, MTPAP, NCBP2, NKRF, NOL12, NONO, NSUN2, PCBP2, PPIG, PPIL4, PRPF8, PTBP1, PUM2, PUS1, QKI, RBFOX2, RBM15, RBM22, RO60, RPS5, SAFB2, SBDS, SERBP1, SF3A3, SF3B4, SFPQ, SLBP, SMNDC1, SND1, SRSF1, SRSF7, SRSF9, SUB1, SUGP2, SUPV3L1, TAF15, TARDBP, TIA1, TRA2A, U2AF1, U2AF2, UCHL5, XPO5, XRCC6, XRN2, ZRANB2
Column: 41467_2026_77620_MOESM3_ESM.xlsx-Data_S2-Supplementary_Data_2_Functional_annotation_of_RBPs_involved_in_this_study; 41467_2026_77620_MOESM6_ESM.xlsx-Fig_2a-RBP; 41467_2026_77620_MOESM6_ESM.xlsx-Fig_3a_b-RBP; 41467_2026_77620_MOESM6_ESM.xlsx-Fig_4d-RBP; 41467_2026_77620_MOESM6_ESM.xlsx-Fig_4e-RBP; and 11 more

Genes (24): CPSF6, DDX3X, EFTUD2, HNRNPA1, HNRNPC, HNRNPK, HNRNPUL1, NONO, PRPF8, PTBP1, QKI, RBFOX2, RBM22, SF3B2, SF3B4, SFPQ, SMNDC1, SRPK1, SRSF1, SRSF7, SRSF9, TIA1, U2AF1, U2AF2
Column: 41467_2026_77620_MOESM3_ESM.xlsx-Data_S3-Unnamed_1

Genes (41): AGGF1, AUH, BUD13, CSTF2T, DDX3X, DDX55, DHX30, EFTUD2, FAM120A, FASTKD2, FASTKD4, GTF2F1, HNRNPA1, HNRNPK, HNRNPM, HNRNPU, HNRNPUL1, IGF2BP1, ILF3, LARP4, LARP7, LIN28B, LSM11, NCBP2, PTBP1, QKI, RBFOX2, RBM15, RBM22, RO60, SF3B4, SMNDC1, SND1, SRSF1, SRSF7, TAF15, TIA1, U2AF1, U2AF2, UCHL5, XRN2
Column: 41467_2026_77620_MOESM6_ESM.xlsx-Fig_2c-RBP

Genes (10): HNRNPA1, HNRNPC, HNRNPK, HNRNPM, HNRNPU, HNRNPUL1, PTBP1, SRSF1, SRSF7, SRSF9
Column: 41467_2026_77620_MOESM6_ESM.xlsx-Fig_3c-RBP_HepG2

Genes (8): HNRNPA1, HNRNPK, HNRNPM, HNRNPU, HNRNPUL1, PTBP1, SRSF1, SRSF7
Column: 41467_2026_77620_MOESM6_ESM.xlsx-Fig_3c-RBP_K562

Genes (12): HNRNPA1, HNRNPK, HNRNPM, HNRNPU, HNRNPUL1, PTBP1, QKI, RBFOX2, SRSF1, SRSF7, U2AF1, U2AF2
Column: 41467_2026_77620_MOESM6_ESM.xlsx-Fig_3d-RBP

Genes (25): CPSF6, DDX24, DDX3X, EFTUD2, FTO, HNRNPA1, HNRNPC, HNRNPK, HNRNPM, HNRNPUL1, NONO, PRPF8, PTBP1, RBFOX2, RBM22, SF3A3, SF3B4, SFPQ, SMNDC1, SRSF1, SRSF7, SRSF9, TIA1, U2AF1, U2AF2
Column: 41467_2026_77620_MOESM6_ESM.xlsx-Fig_4a-Perturbed_RBP; 41467_2026_77620_MOESM6_ESM.xlsx-SI_Fig_9-Unnamed_0

Genes (36): BUD13, CDC40, CPSF6, DDX24, DDX3X, DHX30, EFTUD2, FTO, FUBP3, HNRNPA1, HNRNPC, HNRNPK, HNRNPM, HNRNPU, HNRNPUL1, ILF3, KHDRBS1, NCBP2, NONO, PPIG, PRPF8, PTBP1, RBFOX2, RBM15, RBM22, SF3A3, SF3B4, SFPQ, SMNDC1, SRSF1, SRSF7, SRSF9, TAF15, TIA1, U2AF1, U2AF2
Column: 41467_2026_77620_MOESM6_ESM.xlsx-SI_Fig_5a-RBP

Paper: PMC13658764
